Source: Rummagene, which extracts columns of genes from supplementary tables. Genes are given as human symbols even where the study used another organism, and not in the table's order.

Genes (56): TMEM45A CDHR4 SPSB2 RPF2 TST COG7 ACAT1 REEP5 ENO3 PPP2CB GLA EEA1 AKR1C1 MRPS31 GPI PSMG1 LAMTOR5 ISG20 STOM NR5A1 C1D UGP2 DEK MLH1 CSF1 AARS1 DLGAP4 UGT1A1 CDK5RAP3 FBXO32 TTC14 PRSS2 SLC18A1 TPMT AK2 PARM1 ERH TAF1 ACP1 SEPTIN10 DDX20 ACOT7 PSAP INPPL1 CLPX DOK5 CDCA3 MAP3K20 APOBEC3G BASP1 DNAJA2 WDR5 CUL2 TXNRD1 POGZ SPESP1
Column: v1.xml-Table_1-Original_proteins_from_wich_peptides_are_derived

Paper: PMC4339518
